Paper: PMC7329814
Gene lists read by software from the paper's tables and supplementary files (Rummagene). Names were converted to human gene symbols, whatever the organism studied; row order is not kept.

Column: 41598_2020_67672_MOESM1_ESM.docx-0-Supplementary_Table_S1_CBS_deficiency-responsive_proteins_in_humans_and_mice_1
Caption: both mice and humans (Fig. 2). The differentiating proteins are listed in Supplemental Table **S1**  Supplementary information
Genes (34): A1BG AFM AHSG APOA1 APOC1 APOC3 APOH APOM C1R C1S C9 CLU CPB2 CPN1 F13B F2 FBLN1 FCN3 GC GPX3 GSN HPX IGK ITIH2 JCHAIN KLKB1 KNG1 ORM2 SAA1 SERPINA1 SERPINC1 SERPIND1 SERPINF2 TTR
